Gene lists read by software from the paper's tables and supplementary files (Rummagene). Names were converted to human gene symbols, whatever the organism studied; row order is not kept.

Genes (47): ABCC5, ACE, ADGRL2, BCAR3, CCN2, CCN5, CDON, CLCA2, CSF1R, DAPK1, DLG5, ERBB3, FRZB, GREB1, HGF, HPN, HSPA8, IL17RB, IRS2, ITGA6, KCNH1, KISS1, LGALS3, LPA, LTA, MAP2K5, MINK1, NOS3, NOTCH4, NRG1, OAS3, P4HB, PKD1, PLG, PTPRF, RASA1, SERPINI2, SH3RF1, SOCS1, TBC1D9, TGFBR2, TIAM1, TNN, TPI1, VWF, WNT11, YWHAZ
Column: 1741-7015-8-27.nxml--Symbol
Caption: common molecules (Table 1) and 48 and 47 unique proteins, respectively (Tables 2 and **3**)  Proteins found unique to the Caucasian-American dataset that are reported to be involved in breast cancer, as annotated by Ingenuity Systems or BIOBASEABCC5ACEBCAR3CDONCLCA2CSF1RCTGFDAPK1DLG5ERBB3FRZBGREB1HGFHPNHSPA8IL17RBIRS2ITGA6KCNH1KISS1LGALS3LPALPHN2LTAMAP2K5MINK1NOS3NOTCH4NRG1OAS3P4HBPKD1PLGPTPRFRASA1SERPINI2SH3RF1SOCS1TBC1D9TGFBR2TIAM1TNNTPI1VWFWISP2WNT11YWHAZ

Paper: PMC2894739
